Gene lists read by software from the paper's tables and supplementary files (Rummagene). Names were converted to human gene symbols, whatever the organism studied; row order is not kept.

Genes (35): GHR, PPP1R12A, KIT, MAPK1, SUZ12, BNIP3L, SRPK2, STAT3, TBCK, ZNF33A, TBL1XR1, DENND4C, BCL6, ROCK2, PARVA, SMC4, IL6ST, SBF2, CUX1, ROCK1, SRGAP2, TBC1D5, BCKDHB, ADAMTSL1, PCOLCE2, ADAMTS12, ECE1, FOXO1, CTIF, CIT, MCU, LGR4, RREB1, PRKDC, DYRK1A
Column: mmc1.xlsx-ST_6-Unnamed_291
Caption: Multimedia component 1

Genes (34): SMG6, WWC1, BCL2, RCAN2, IL6ST, CALCRL, STAB1, RREB1, TTC17, MAPK14, PDE3B, CAT, CKAP5, UBR2, ZNF407, GBE1, EDA, PPARG, RTN4, SMC5, SCAPER, EGFR, GTF2I, TAB2, PSEN1, LIMS1, TCF12, SMYD3, MCU, ADIPOQ, RRM2, DGKD, SRPK2, EYA2
Column: mmc1.xlsx-ST_6-Unnamed_292
Caption: Multimedia component 1

Genes (35): RRM2, TTC7A, MAPK8, STX3, MCU, GRIP1, CCNH, ZNF609, CLMP, DIP2A, TACC3, SAMHD1, MAPK10, CRIM1, SCLT1, WWOX, PFKFB3, GHR, HECTD1, BCL6, WWTR1, STAB1, STRN3, UBE2K, MYRIP, ADRA1A, FABP4, RGS6, PTK2B, SIK2, SOS2, PPP2R1B, CLASP1, UBR3, EHMT1
Column: mmc1.xlsx-ST_6-Unnamed_293
Caption: Multimedia component 1

Genes (34): USP15, FERMT2, SDCCAG8, AGBL4, BNIP3L, MYRIP, COL4A1, MDFIC, IGF1, ECE1, HECTD1, UBAC2, CUX1, RNF115, TAOK1, RTN3, DNAJC13, PLXNA4, ZNF644, EIF4G3, TAB2, CLEC7A, SLIT3, HIF1A, ZBTB7C, PPP2R5A, SBF2, SOS1, STRN3, CTIF, MAPKAP1, PTPN2, SP3, UBR5
Column: mmc1.xlsx-ST_6-Unnamed_294
Caption: Multimedia component 1

Genes (33): RNF115, MED13, MAST2, SETX, PRKAR2B, USP24, IRS2, PPARG, TAB2, ELF2, ZNF710, SCAPER, WWTR1, EBF1, SAMHD1, FOXO1, HNRNPC, DNAJC5, CLTC, EGFR, ACTN1, COL4A2, USP9X, EXT1, PUM2, TAOK3, HERC4, TANK, SPPL3, TAOK1, CAT, ACSL1, ANGPTL4
Column: mmc1.xlsx-ST_6-Unnamed_295
Caption: Multimedia component 1

Genes (32): VMP1, IL6ST, WWTR1, HNRNPU, VCAN, CNOT1, ECE1, CCNH, TAOK1, SPTLC2, ITIH5, ARID5B, SCAF11, RAB10, TBL1XR1, TBCK, USP25, MLXIPL, DHRS3, SCLT1, IGF1, MELK, ACVR1C, SH2B3, TAOK3, ELL2, DNM2, PSMA1, GBE1, GRIP1, EPB41L3, BCAS3
Column: mmc1.xlsx-ST_6-Unnamed_296
Caption: Multimedia component 1

Genes (31): CNTRL, SH3PXD2B, WAC, MMS22L, CSAD, ELOVL5, RAB7A, DOCK11, GHR, USP33, HIF1A, HIP1, TCF12, MAGI2, MNAT1, PTPRF, TBL1XR1, LEPR, VMP1, SCLT1, ADAM12, IL6ST, TAOK3, ASPH, LDLRAD3, IRS2, TCF7L2, EPC2, SRPK2, ESR1, SDCCAG8
Column: mmc1.xlsx-ST_6-Unnamed_297
Caption: Multimedia component 1

Genes (31): UVRAG, CTIF, MVB12B, EXOC4, COLEC12, UBR2, MTDH, ESR1, ITIH5, ATP9A, TBL1XR1, SSH2, NFE2L2, SDCCAG8, SIPA1L3, XRCC5, ADAMTS12, EYA2, GTF2I, VPS13B, SETX, MCU, PTPRS, LDB2, DOCK8, LGR4, RAP1A, HNRNPC, UBAC2, TTC7A, PPP1R12A
Column: mmc1.xlsx-ST_6-Unnamed_298
Caption: Multimedia component 1

Genes (32): RAPGEF6, CPQ, PIK3C2A, PXDN, DYRK1A, LIMS1, SLIT3, ZEB2, MYO9B, LEPR, STIM1, UBE2K, SETX, NFKB1, TTLL5, ADIPOQ, GYG2, HNRNPU, MYCBP2, EZH2, ELOVL5, FERMT2, EYA2, SH2B3, LGR4, SLA, VKORC1L1, PUM1, UBAC2, ATXN2, UBR5, VPS13C
Column: mmc1.xlsx-ST_6-Unnamed_299
Caption: Multimedia component 1

Genes (32): MAGI2, VTI1A, USP9X, ZFHX3, ADIPOR2, SH3PXD2B, BCL2, LIMA1, FABP4, EDA, FAF1, NCOR1, NRXN1, SGK3, NFKBIZ, CR1, STRN3, FOXO1, PIK3C2A, ST6GAL1, RASA1, RB1, SMC5, USP25, LONP2, USP15, ZFP36L1, ETFA, HECTD1, NCAPG2, RABGEF1, UBE2K
Column: mmc1.xlsx-ST_6-Unnamed_300
Caption: Multimedia component 1

Genes (31): NR3C1, XPO1, EYA2, ABHD5, EHMT1, PHACTR1, USP9X, SIPA1L3, NCOR2, USP33, BCL6, RNF111, LIMS1, GHR, WWTR1, SND1, NFE2L2, STX7, RERE, USP15, ZNF148, HERC4, VCAN, ADRA1A, CREBBP, SH3PXD2B, PRKCA, FERMT2, MAPK10, RBL1, FAM13B
Column: mmc1.xlsx-ST_6-Unnamed_301
Caption: Multimedia component 1

Genes (30): MDFIC, ANO6, RHOBTB3, EIF4G3, CTBP2, SNX2, BNIP3L, FABP4, VMP1, ZNF292, IGF1, WAC, SIPA1L3, YAP1, NFKB1, SLC11A1, USP9X, RCSD1, NFATC3, GTF2I, NRIP1, FANCI, PRKD1, FOXO1, LPL, XRCC5, ROCK2, SUZ12, ST6GALNAC5, ACACB
Column: mmc1.xlsx-ST_6-Unnamed_302
Caption: Multimedia component 1

Genes (29): NFKBIZ, FERMT2, ELF2, ZEB2, HECTD1, TAB2, WAC, RIN3, ZNF33A, SKAP2, ACO1, FARP1, IRS2, BMP2K, RBFOX1, SMC5, XRCC5, MED13, CTDSPL2, SOS2, MDFIC, ROCK2, CADM1, GHR, CAT, NIPBL, PCOLCE2, ARID5B, RTN4
Column: mmc1.xlsx-ST_6-Unnamed_303
Caption: Multimedia component 1

Genes (28): GTF2I, ZEB2, PHACTR1, SHPRH, SND1, NSMCE2, FBXL5, PPARG, ZFAND6, FOXO1, NRXN1, MLXIPL, CDK15, ROR2, ITIH5, ACSL1, IGF1, RNF13, COL4A2, MID1, ASPH, SMC4, ZNF407, EPB41L3, TAF15, CUL3, RTN4, SP3
Column: mmc1.xlsx-ST_6-Unnamed_304
Caption: Multimedia component 1

Genes (28): ACVR1C, LIPE, ZNF609, SLC1A3, PRKCA, BCL2, PRKD1, SOS2, ZFAND6, CTIF, NUS1, RPS6KA3, AFG2A, GHR, MNAT1, SMC5, EPC2, IQSEC1, HECTD1, FBXO11, MLXIPL, PPP2R5A, TAOK1, SIK2, ZFP36L1, RNF213, DEK, FER
Column: mmc1.xlsx-ST_6-Unnamed_305
Caption: Multimedia component 1

Genes (30): RRAS2, ROCK1, STARD13, MTDH, RBFOX1, SNX9, ZNF148, ZFP36L1, TAOK3, BCAS3, DENND1A, ADIPOQ, DHRS3, PAFAH1B1, FCGR2A, IRS2, ZNF609, EXOC4, LNPEP, ZNF207, SPG11, HECTD1, KIT, MNAT1, BCL6, IGF1, SMG1, SP3, PRKAR2B, SOS1
Column: mmc1.xlsx-ST_6-Unnamed_306
Caption: Multimedia component 1

Genes (29): PARP4, MTMR3, BCAS3, HERC4, ZNF207, KCNIP2, EZH2, AFG2A, MTDH, SOX5, ROR2, IRS2, ADIPOR2, ZNF609, ZNF536, BNIP3L, LONP2, TBC1D5, HIP1, SNX2, SOS1, SOD2, PSMA1, DENND4C, ESR1, RPS6KC1, SPTLC2, PAK2, FGD4
Column: mmc1.xlsx-ST_6-Unnamed_307
Caption: Multimedia component 1

Genes (28): LAMA4, PUM1, ADRA1A, BCAS3, FNIP1, MAN1A2, NCOR1, SRGAP2, TBL1XR1, TCF7L2, RPS6KA3, BMP2K, SPON1, EYA2, CAT, PPP1R12A, STAT3, RREB1, HIP1, MYCBP2, SMYD3, DGKD, SPG11, FAF1, ITIH5, SPECC1L, HIBCH, PARP14
Column: mmc1.xlsx-ST_6-Unnamed_308
Caption: Multimedia component 1

Genes (28): EGFR, ZFHX3, IGF1, COL4A1, FABP4, TCF12, SPG11, SRGAP2, MYH11, RCAN2, NCOR1, WWOX, MAPK10, FOXK2, SRPK2, PPP1R12A, SAMHD1, DIP2A, PDE4B, UGP2, FAM111A, RRAS2, RASA1, NR3C1, LGR4, AGBL4, STK38L, FER
Column: mmc1.xlsx-ST_6-Unnamed_309
Caption: Multimedia component 1

Genes (30): TBC1D1, NR3C1, COL4A2, FUS, ZBTB7C, FAM13B, SOD2, SETX, MAN1A2, USP33, MLXIPL, SLIT3, TANK, UBE2K, NRIP1, LIMS1, IL18R1, DMXL1, ABHD5, FERMT2, SRGAP2, GFPT2, PDS5A, ARID5B, RCAN2, RGS6, SRPK2, STAB1, ITIH5, RERE
Column: mmc1.xlsx-ST_6-Unnamed_310
Caption: Multimedia component 1

Genes (30): SRPK2, PDS5B, STAB1, TBCK, HIF1A, ACTN1, SLIT3, RNF111, KIT, ARIH1, DAAM1, XYLT1, MID1, FHL1, NRIP1, ZFHX3, ABHD5, LDLRAD3, GATAD2B, DMXL2, STIM1, ACSL1, PDE3B, FANCI, RGS6, USP15, MNAT1, STAT3, LONP2, SGK3
Column: mmc1.xlsx-ST_6-Unnamed_311
Caption: Multimedia component 1

Genes (29): DNAJC13, STX3, MAPK10, FOXO1, ASPH, DHRS3, ACSL1, PELI1, SUZ12, SGMS1, SSH2, MNAT1, WWOX, YAP1, LIPE, ACVR1C, ADAMTSL1, TCF7L2, FARP1, MTMR3, HNRNPU, ACACB, SLIT3, USP9X, PCOLCE2, PLIN5, STIM1, ROCK2, GIGYF2
Column: mmc1.xlsx-ST_6-Unnamed_312
Caption: Multimedia component 1

Genes (29): ACO1, ADIPOQ, STAG1, ANK3, UBR2, PLXNA4, LNPEP, PHACTR4, PDE3B, ZBTB7C, SUZ12, ITLN1, ESR1, MYCBP2, EGFR, SH2B3, RTN4, FBXL5, VMP1, CDH11, ACSL1, ATF7, MTDH, TAB2, DNAJC5, MDFIC, ACVR1C, GIT2, GABRE
Column: mmc1.xlsx-ST_6-Unnamed_313
Caption: Multimedia component 1

Genes (29): TAB2, MED13, GBE1, ADRA1A, ASTN2, ACVR1C, ATXN2, EYA2, VSIG4, PLIN5, CHSY1, UBR3, ADAM12, STX7, SLTM, MAGI2, GRB2, PCOLCE2, PHIP, ACTN1, PPARG, ACSL1, FBXO11, TACC3, DNM2, MYCBP2, HIF1A, SIPA1L3, LONP2
Column: mmc1.xlsx-ST_6-Unnamed_314
Caption: Multimedia component 1

Genes (29): TAOK1, IL1R1, PPP2R5A, PI4KA, DOCK11, MAN1A2, STX8, ACVR1C, CRIM1, PNPLA2, FCGR2A, ADAMTSL1, PPARG, TACC3, SKAP2, CADM1, UBR5, ADAMTS12, MARK3, NHS, FAM13A, BCL2, WAC, AGBL4, MLXIPL, SNX9, ADAM12, GHR, HERC1
Column: mmc1.xlsx-ST_6-Unnamed_315
Caption: Multimedia component 1

Genes (28): HNRNPA2B1, SOS1, PRKAR2B, PPP2R1B, TAOK3, XRCC5, SUZ12, SLA, ADIPOQ, NRIP1, CDH11, KCTD8, MAOA, BCL6, FGD4, MGAT4C, PIAS1, ECE1, CHL1, GTF2I, FERMT2, MNAT1, ADAMTS12, USP24, ANO6, PPARG, DOCK8, TAOK1
Column: mmc1.xlsx-ST_6-Unnamed_316
Caption: Multimedia component 1

Genes (27): PPP2R5A, FMNL2, NFE2L2, SOX5, EXT1, SMC5, FOXO1, DYRK1A, HECTD1, ADIPOR2, CHSY1, ZEB2, IL1RAPL2, PARVA, BNIP3L, HNRNPH1, ADIPOQ, TACC3, USP25, TBL1XR1, PSMA1, ARID5B, TAOK3, PIK3R5, MAGI2, MAPK10, MTDH
Column: mmc1.xlsx-ST_6-Unnamed_317
Caption: Multimedia component 1

Genes (27): CRIM1, MARK3, TCF12, MTMR3, USP33, TBL1XR1, HP1BP3, HSPG2, ARIH1, PRKAR2B, EDA, NFKB1, GABRE, PKN2, KIRREL3, ADIPOR2, SPON1, MLXIPL, ZFP36L1, ADRA1A, CAT, PDE3B, TAOK1, PTPRS, SMG1, FNIP1, HELZ
Column: mmc1.xlsx-ST_6-Unnamed_318
Caption: Multimedia component 1

Genes (28): AGBL4, ECE1, HERC4, POLA1, PRKD1, FOXK2, NCAM2, CCNH, GHR, ASPH, PFKFB3, HTT, UVRAG, TCF12, PSMA1, EHMT1, TAOK3, TTC7A, ADRA1A, IL6ST, MYCBP2, SNX13, ZNF148, PUM1, NFE2L2, ANO6, MNAT1, TANK
Column: mmc1.xlsx-ST_6-Unnamed_319
Caption: Multimedia component 1

Genes (29): FUS, NCOR1, EIF4G3, MTMR3, LEPR, TTLL5, TBC1D5, NFKB1, IGF1, VKORC1L1, POLQ, CTIF, ZNF292, IFI16, ATF7, AGBL4, TCF7L2, RNF24, SNX6, PLXNA4, NRXN1, TTC7A, PXDN, HERC4, PTPRF, EXT1, ARID5B, ANO6, PUM1
Column: mmc1.xlsx-ST_6-Unnamed_320
Caption: Multimedia component 1

Genes (29): ELF2, USP9X, ARID5B, PPARG, XYLT1, IKBKB, NRXN3, RASA1, PTPRS, HSPG2, ANGPTL4, NFKBIZ, ROR2, DECR1, IGF1, ST6GAL1, UBR5, NR3C1, IRS2, MYCBP2, ASPH, PPP3R1, BCL2, GATAD2B, APPBP2, ZNF33A, TBL1XR1, TTLL5, SOS2
Column: mmc1.xlsx-ST_6-Unnamed_321
Caption: Multimedia component 1

Genes (29): USP9X, INPP4A, USP25, NRXN1, SPPL3, ENTPD1, VCAN, ANO6, BCL6, BCL2, NCOR1, IQSEC1, AQP7, NRIP1, ASPH, PREX1, RERE, OSMR, ZNF407, TTC17, IL6ST, GIGYF2, EBF1, RPS6KA3, WWTR1, PUM1, ITIH5, PRKCA, PSMA1
Column: mmc1.xlsx-ST_6-Unnamed_322
Caption: Multimedia component 1

Genes (27): PRKCA, BCL6, IRS2, RNF111, TTLL5, BCL2, PRKD1, ZNF609, PCOLCE2, VCAN, SIK3, RABGEF1, VMP1, SRGAP2, EPB41L3, LEPR, ELL2, PTPRF, LAMA4, GIT2, PRKDC, ROCK2, IQGAP1, STARD13, ARID5B, UVRAG, BNIP3L
Column: mmc1.xlsx-ST_6-Unnamed_323
Caption: Multimedia component 1

Genes (28): LGR4, ROCK2, VMP1, TUBGCP3, GRB2, ROR2, PTPRS, ZNF536, RTN4, PLIN5, SRPK2, ST6GAL1, YAP1, ITSN1, BCL6, BNIP3L, ASPH, XRCC5, RNF111, CAT, EPC2, IRAK3, PPARG, BCAS3, SLC39A8, PSEN1, ELOVL5, ST6GALNAC5
Column: mmc1.xlsx-ST_6-Unnamed_324
Caption: Multimedia component 1

Genes (29): WWTR1, EXOC4, STAT3, ROCK2, BCL2, STRN3, ATP9A, ZEB2, HERC1, UBE2K, PPP2R1B, PNPLA2, CAT, RPS6KA3, ITCH, BMP2K, VSIG4, BNIP3L, ESR1, PXDN, RTN4, ACER3, CTIF, LIMA1, PTK2B, KCNIP2, HIP1, SORT1, ZNF117
Column: mmc1.xlsx-ST_6-Unnamed_325
Caption: Multimedia component 1

Genes (28): VTI1A, CDK15, JAK2, UBE2D3, CAT, SIK3, ATXN2, LGR4, SLTM, EYA2, PPARG, USP3, SHPRH, LIMS1, BCL6, STX8, SPON1, ZFP36L1, COL4A1, IL18R1, PTPN2, ELL2, RASA1, PPP1R12A, PPP2R5A, EZH2, HNRNPA2B1, NRXN1
Column: mmc1.xlsx-ST_6-Unnamed_326
Caption: Multimedia component 1

Genes (28): CRIM1, FAF1, COL4A2, ELOVL5, FABP4, PUM2, KIT, CPA3, RERE, LNPEP, USP9X, JARID2, SOD2, ZNF148, PRKAR2B, SIK2, HNRNPH1, TANK, SNX9, CAT, TAB2, PRKCA, BCL2, LIMS1, XRCC5, PPP2R5A, ZFHX3, COL4A1
Column: mmc1.xlsx-ST_6-Unnamed_327
Caption: Multimedia component 1

Genes (28): VMP1, ZEB2, ESR1, KATNBL1, EXT1, ZNF609, CLMP, ZNF536, DAAM1, TAOK1, PRKAR2B, HP1BP3, RAB10, LNPEP, FER, RHOBTB3, FERMT2, FAM111A, BCL6, COL4A2, SNX9, ABHD5, LPL, STX3, PSMA1, SOS1, STAT3, TCF7L2
Column: mmc1.xlsx-ST_6-Unnamed_328
Caption: Multimedia component 1

Genes (28): TAOK3, BNIP3L, EYA2, LPL, IL6ST, ZFP36L1, BCAS3, KDM2A, PSMA1, CDK15, COL4A1, HTT, KIT, SOX5, SOS1, FAM13B, MDFIC, DHRS3, DAAM1, UBE2D3, FOXO1, UBR2, ACACB, BNC2, RAB7A, PTPRF, VPS13C, RNF111
Column: mmc1.xlsx-ST_6-Unnamed_329
Caption: Multimedia component 1

Genes (27): ROCK2, RAP1A, MAOA, KDM3B, DHRS3, GHR, COL4A2, VTI1A, EHBP1, SPON1, PTPRS, FERMT2, MID1, ESR1, UBR5, FER, HIP1, PUM1, LEPR, CUX1, PARP4, TBL1XR1, IFI16, ACSL1, FANCI, ZNF148, WWC1
Column: mmc1.xlsx-ST_6-Unnamed_330
Caption: Multimedia component 1

Genes (27): GTF2I, STK38L, RNF115, RAPGEF6, RTN4, IKBKB, DAAM1, MLXIPL, ESR1, EYA2, UBAC2, WAC, TANK, ZNF609, RASA1, KDM6A, WWOX, IL18R1, MAPK10, USP25, MYH11, SMYD3, ACVR1C, PUM1, FOXO1, EGFR, FARP1
Column: mmc1.xlsx-ST_6-Unnamed_331
Caption: Multimedia component 1

Genes (27): GHR, KHDRBS1, GRIP1, EYA2, SLIT3, XPO1, RERE, ST6GAL1, MDFIC, BCAS3, DHRS3, ADAM12, YAP1, CALCRL, TCF7L2, RB1, INPP4A, TANK, HECTD1, SLC1A3, UBE2K, EGFR, RABGEF1, FBXL5, MNAT1, FAM13A, KIT
Column: mmc1.xlsx-ST_6-Unnamed_332
Caption: Multimedia component 1

Genes (27): MYH11, HIF1A, ADIPOQ, KIF11, RBL1, EMP1, FABP4, USP15, FAM13A, RNF111, MTDH, ANK3, MID1, CGNL1, HELZ, SOS1, WWTR1, GTF2I, MAML3, IQGAP1, FERMT2, TBCK, XRCC5, ZFHX3, UBR5, FBXO11, GFPT2
Column: mmc1.xlsx-ST_6-Unnamed_333
Caption: Multimedia component 1

Genes (25): ABHD5, FOXO1, IGF1, RCSD1, ADIPOR2, USP3, FERMT2, IRAK3, SLIT3, MYCBP2, USP25, ROCK2, ESR1, HECTD1, ASTN2, CHSY1, XRN1, PARP4, HNRNPU, SOX5, TCF7L2, FCGR2A, MLXIPL, KNTC1, HIF1A
Column: mmc1.xlsx-ST_6-Unnamed_334
Caption: Multimedia component 1

Genes (26): FGD4, USP9X, ITCH, ADRA1A, IRS2, RIN3, ACACB, MTDH, UVRAG, HNRNPU, LSAMP, LARP4B, IGF1, ZEB2, CHL1, FHL1, ZFHX3, FOXO1, GABRE, TCF7L2, CRIM1, UBR2, SMYD3, EYA2, NCOR1, RTN4
Column: mmc1.xlsx-ST_6-Unnamed_335
Caption: Multimedia component 1

Genes (25): VPS13C, YAP1, NCOR1, FERMT2, IL6ST, IQSEC1, SLTM, ITLN1, MAGI2, ACO1, LCOR, GHR, BNC2, JAK2, ACACA, UBR3, FRMD4A, NR3C1, RNF13, SHPRH, ZFAND6, ITIH5, AGBL4, FMNL2, GABRE
Column: mmc1.xlsx-ST_6-Unnamed_336
Caption: Multimedia component 1

Genes (26): JARID2, UGP2, UBR5, ACACB, ZNF117, ANGPTL4, GHR, RNF213, FHL1, IRS2, FRMD5, ACVR1C, MAGI2, LAMA4, LCORL, SNX9, CUX1, ZNF148, MTHFD1L, WAC, NRIP1, MCU, SIK2, NR3C1, FNIP1, HERC4
Column: mmc1.xlsx-ST_6-Unnamed_337
Caption: Multimedia component 1

Genes (25): RNF115, FOXK2, SLC19A3, KATNBL1, LDLRAD3, ACO1, LDLRAD4, ZNF207, EGFR, ADAM12, FOXO1, NRXN1, IGF1, KCNIP2, UGP2, SOS1, HERC4, HECTD1, XRCC5, PDE3B, USP33, ANO6, MARK3, NFE2L2, ROCK1
Column: mmc1.xlsx-ST_6-Unnamed_338
Caption: Multimedia component 1

Genes (24): PRKCA, GHR, XYLT1, RPS6KC1, MGAT4C, ADAMTS12, IGF1, SLC1A3, HIF1A, SOX5, LRRK2, ARID5B, ST6GAL1, HOOK2, PLIN5, BCAS3, FUS, USP24, NFKBIZ, KDM2A, XRN1, ACSL1, LGR4, IQSEC1
Column: mmc1.xlsx-ST_6-Unnamed_339
Caption: Multimedia component 1

Genes (25): ZNF536, KDM3B, IGF1, SNX9, ZEB2, RREB1, SPON1, STARD13, GTF2I, PLXNA4, YAP1, PHACTR1, NFE2L2, USP25, GATAD2B, HIP1, ARIH1, ACVR1C, LSM14A, ADIPOQ, IQSEC1, WWTR1, LIMS1, IRS2, HIVEP2
Column: mmc1.xlsx-ST_6-Unnamed_340
Caption: Multimedia component 1

Genes (26): TANK, ADAM12, SOS1, PNPLA2, ANK3, LYVE1, PPARG, RSRC1, HNRNPC, ZNF536, IQSEC1, LPL, GIGYF2, MYH11, ASPH, NFKB1, ADIPOR2, HECTD1, LNPEP, KDM6A, IRS2, PRKD1, ITSN1, ZFAND6, USP33, CDK15
Column: mmc1.xlsx-ST_6-Unnamed_341
Caption: Multimedia component 1

Genes (25): PRKD1, SPON1, FER, ADAMTS12, MAN2A1, UVRAG, SAMHD1, IRS2, LONP2, HNRNPU, ADRA1A, KCNIP2, RBFOX1, GIT2, PPP1R12A, ATF7, ZFP36L1, TCF7L2, IGF1, ITSN1, MAOA, PPARG, PPP2R1B, KHDRBS1, ASTN2
Column: mmc1.xlsx-ST_6-Unnamed_342
Caption: Multimedia component 1

Genes (25): LGR4, IQSEC1, CADM1, VKORC1L1, SAMSN1, KIF11, ADIPOQ, AGBL4, IL18R1, SLIT3, GRB2, LPL, ZNF207, KCNIP2, HPGDS, UBR5, PPP2R5A, ROR2, ITLN1, ITSN1, BCL2, MAP2K1, RNF24, STK38L, MDFIC
Column: mmc1.xlsx-ST_6-Unnamed_343
Caption: Multimedia component 1

Genes (25): ADIPOR2, CHL1, USP25, MAP3K2, MAGI2, XYLT1, ROR2, TANK, HERC1, IRS2, MAPK10, LIMS1, BCAS3, RPS6KA3, LGR4, KIT, KNTC1, ACACA, SETX, KCNIP2, MED13, PRKAR2B, BCL6, ANGPTL4, PRICKLE2
Column: mmc1.xlsx-ST_6-Unnamed_344
Caption: Multimedia component 1

Genes (26): ADRA1A, TBCK, MID1, LARP4B, LAMA4, USP33, ACACB, BNIP3L, PAG1, SAT1, MAP3K3, HIP1, LNPEP, IL1RAPL2, HNRNPA2B1, NRXN1, SGK3, LIMS1, MAML3, ANO6, PRKAR2B, PSMA1, KCNIP2, NAMPT, RPS6KA3, MDFIC
Column: mmc1.xlsx-ST_6-Unnamed_345
Caption: Multimedia component 1

Genes (26): ACVR1C, MAP3K8, LDLRAD3, PRKCA, SIK3, LNPEP, PTGER3, LAMA4, HNRNPH1, SMYD3, TCF7L2, CAT, PPP1R12A, SOD2, UVRAG, NFE2L2, PARP4, PSMA1, MED13, ARID5B, SGMS1, AGBL4, MLXIPL, KIRREL3, LPL, LCOR
Column: mmc1.xlsx-ST_6-Unnamed_346
Caption: Multimedia component 1

Genes (26): SLC39A8, ASPH, SH2B3, PTPRS, CTIF, SMYD3, MLXIPL, NCAM2, ST6GALNAC5, RCAN2, LGR4, NFKB1, MNAT1, LCORL, YAP1, PTGER3, MAOA, HP1BP3, ADAMTS12, CUX1, STAT3, LIMA1, ANGPTL4, UBR2, MAPK1, LPL
Column: mmc1.xlsx-ST_6-Unnamed_347
Caption: Multimedia component 1

Genes (25): RGS6, BNC2, PUM1, MAOA, LIMS1, STAT3, BMP2K, SIPA1L3, HTT, NRXN1, MAPK10, LDLRAD4, UBR3, MTDH, BCL2, EGFR, PTPRF, MAPK14, ZNF117, DECR1, ANO6, MNAT1, ADIPOQ, WWOX, PRKD1
Column: mmc1.xlsx-ST_6-Unnamed_348
Caption: Multimedia component 1

Genes (26): ANO6, BCL6, ELL2, ACTN1, LRRK2, UBR5, MAN1A2, NRXN3, IFI16, MAPK8, ARID5B, MDFIC, NRXN1, LONP2, CUX1, SLIT3, SKAP2, PXDN, UBE2D3, CDK15, HAS1, RBFOX1, MTDH, PTPRS, MAPK10, MYCBP2
Column: mmc1.xlsx-ST_6-Unnamed_349
Caption: Multimedia component 1

Genes (23): MTMR3, RASA1, SLA, ASPH, ADAMTSL1, PRKCA, HIF1A, LPL, FER, ROR2, LSM14A, MAPKAP1, PUM1, USP24, IKBKB, NR3C1, CAT, ELOVL5, MID1, MDFIC, EGFR, ACACA, MEST
Column: mmc1.xlsx-ST_6-Unnamed_350
Caption: Multimedia component 1

Genes (25): ZNF536, USP25, MLXIPL, BCL2, KIT, ATP9A, HNRNPC, ACSL1, MDFIC, CLMP, NRIP1, RPS6KA3, PXDN, INPP4A, CALCRL, MAST2, MID1, HIF1A, ESR1, LYVE1, RERE, CHSY1, SLC11A1, MYCBP2, STARD13
Column: mmc1.xlsx-ST_6-Unnamed_351
Caption: Multimedia component 1

Genes (25): MELK, ACVR1C, CDH11, CRIM1, MEST, COL4A1, IQGAP1, EYA2, SMC5, HNRNPU, ZNF536, CDK15, RASA1, MLXIPL, HIVEP2, NCOR1, MTDH, ATXN2, SLC39A8, BCL6, ROCK2, MAN2A1, USP33, PCOLCE2, PARP4
Column: mmc1.xlsx-ST_6-Unnamed_352
Caption: Multimedia component 1

Genes (26): MLLT10, CAT, SMG1, MAGI2, SMYD3, MTDH, RTN4, BCL2, NR3C1, MAP2K1, RHOBTB3, SOD2, CHSY1, IRAK3, MTMR3, HNRNPC, ECE1, PLIN5, ACER3, MID1, UVRAG, COL4A2, ADAM12, FABP4, MNAT1, FER
Column: mmc1.xlsx-ST_6-Unnamed_353
Caption: Multimedia component 1

Genes (25): RNF111, MARK3, BCL6, CRIM1, SORT1, ITCH, NCOR1, EXT1, IL18R1, EGFR, STAT3, ADAMTS12, MON2, MTDH, PLXNA4, DAAM1, SNX13, HNRNPU, VKORC1L1, BMP2K, NRIP1, CLMP, FERMT2, MVB12B, MAP3K2
Column: mmc1.xlsx-ST_6-Unnamed_354
Caption: Multimedia component 1

Genes (24): ADIPOQ, MYCBP2, PCOLCE2, COL4A1, MYO9B, XYLT1, ITLN1, GFPT2, NR3C1, NABP1, BNIP3L, ROCK2, SNX6, SPON1, FHL1, DHRS3, MAP3K3, IL18R1, UBE2D3, KIT, PNPLA2, IL6ST, ECE1, JAK2
Column: mmc1.xlsx-ST_6-Unnamed_355
Caption: Multimedia component 1

Genes (24): NFE2L2, MAP3K8, COL4A2, EMCN, FOXO1, SOS2, RTN4, EMP1, ADK, NHS, PDE3B, JARID2, PPARG, KIT, TANK, WWC1, ADIPOR2, MAGI2, MAML3, NRIP1, COL4A1, HAS1, LEPR, NCAPG2
Column: mmc1.xlsx-ST_6-Unnamed_356
Caption: Multimedia component 1

Genes (24): COL4A2, HIF1A, SPPL3, NAMPT, NRIP1, NRXN1, RNF115, NFKB1, ESR1, PPP2R1B, DECR1, GHR, PLIN5, PARP4, EXT1, MAPK1, TCF7L2, ADRA1A, SIK2, OSBPL1A, WWOX, STX3, KATNBL1, NCOR2
Column: mmc1.xlsx-ST_6-Unnamed_357
Caption: Multimedia component 1

Genes (25): MAPK14, HSPG2, PALMD, PRKCA, SRGAP2, PLXNA4, KDM2A, ST6GAL1, HNRNPC, SORT1, UBR2, ANO6, PNPLA2, DAAM1, EYA2, PARVA, NFATC3, BNC2, PRKD1, DHRS3, SMYD3, GTF2I, PPP2R5A, ZBTB7C, NFE2L2
Column: mmc1.xlsx-ST_6-Unnamed_358
Caption: Multimedia component 1

Genes (24): KDM3B, ST6GALNAC5, EHBP1, SOS1, HNRNPU, ACTN1, FABP4, ROR2, ESR1, PARVA, BNC2, HECTD1, NFKB1, PLIN5, SRPK2, NFIC, IL6ST, CUX1, PPARG, MAPK8, ARID5B, UBR5, PSMA1, WWTR1
Column: mmc1.xlsx-ST_6-Unnamed_359
Caption: Multimedia component 1

Genes (24): PRKD1, ACER3, SRSF4, MAPKAP1, CRIM1, NIPBL, ITLN1, IGF1, EGFR, PPP2R1B, PLXNA4, EMP1, FERMT2, ASPH, RPS6KA3, USP25, PUM1, STK38L, LDB2, CUX1, PDE3B, KDM6A, EYA2, PPP2R5A
Column: mmc1.xlsx-ST_6-Unnamed_360
Caption: Multimedia component 1

Genes (24): KHDRBS1, FHL1, MAGI2, BCL2, SOD2, RERE, PFKFB3, RBFOX1, ESR1, MAST2, EGFR, PRKAR2B, BMP2K, NSD1, GRIP1, YAP1, PNPLA2, PPP2R5A, TANK, FABP4, IL6ST, LEPR, IQSEC1, STAB1
Column: mmc1.xlsx-ST_6-Unnamed_361
Caption: Multimedia component 1

Genes (23): HIF1A, PRICKLE2, STIM1, CDK15, BCL6, LDB2, KIF11, PIK3C2A, PLXNA4, RNF111, NSF, IRS2, TBCK, FERMT2, MELK, FOXO1, PPARG, PSMA1, STAT3, MARK3, ANK3, EYA2, ROR2
Column: mmc1.xlsx-ST_6-Unnamed_362
Caption: Multimedia component 1

Genes (24): ASTN2, TCF7L2, RPS6KA3, UBE2D3, ROCK2, PPARG, WWTR1, HIVEP2, FERMT2, LEPR, BNIP3L, KCNIP2, MLLT10, GHR, PRKAR2B, HNRNPU, CPA3, FOXO1, STRN3, PTPRS, PPP2R5A, MGAT4C, KNTC1, NSMCE2
Column: mmc1.xlsx-ST_6-Unnamed_363
Caption: Multimedia component 1

Genes (22): FER, HNRNPC, LSAMP, CAT, LGR4, CHL1, NABP1, GTF2I, FHL1, GABRE, WWC1, STX7, NOSTRIN, PUM1, SLC39A8, MVB12B, UBR2, NUS1, LARP4B, PPP2R1B, PSMA1, RTN4
Column: mmc1.xlsx-ST_6-Unnamed_364
Caption: Multimedia component 1

Genes (22): GHR, FRMD4A, PABPC1, STX8, HOOK2, SMG6, UBR5, PRICKLE2, HECTD1, WWOX, SOD2, COL4A1, HPGDS, LIMS1, PTGER3, HNRNPU, SLC1A3, NFE2L2, LCOR, MAGI2, MYO9B, RASA1
Column: mmc1.xlsx-ST_6-Unnamed_365
Caption: Multimedia component 1

Genes (22): NFKB1, IGF1, PSMA1, WWTR1, RERE, KIT, FRMD5, ZBTB7C, LPL, COL4A2, SNX9, USP33, PAFAH1B1, PTPRF, MTHFD1L, TAB2, NCAPG2, HERC4, STAT3, GTF2I, ITLN1, LCORL
Column: mmc1.xlsx-ST_6-Unnamed_366
Caption: Multimedia component 1

Genes (22): RAB2A, PRKD1, PARP4, YAP1, ACTN1, MAGI2, PTPRF, IQSEC1, MAOA, NRXN1, UBE2D3, RNF111, IGF1, LDLRAD4, PAK2, TAOK1, DAAM1, SOS1, PTPRS, HECTD1, NFE2L2, NCOR2
Column: mmc1.xlsx-ST_6-Unnamed_367
Caption: Multimedia component 1

Genes (22): RNF24, PTPRS, NFATC3, MDFIC, ROCK2, PRKCA, HERC4, RABGEF1, ANK3, IQSEC1, DHRS3, PUM1, SOX5, WWC1, KCNIP2, TAOK3, NFKBIZ, PARP14, LRRK2, SMYD3, NAMPT, CGNL1
Column: mmc1.xlsx-ST_6-Unnamed_368
Caption: Multimedia component 1

Genes (21): RTN4, ESR1, IGF1, PHACTR1, LSM14A, RERE, MED13, EGFR, WWOX, NFE2L2, CHL1, CRIM1, TBC1D5, STARD13, PBRM1, PXDN, NFIC, LIMA1, SPON1, ROR2, IRS2
Column: mmc1.xlsx-ST_6-Unnamed_369
Caption: Multimedia component 1

Genes (21): PRKD1, RASA1, ZNF536, IL1RAPL2, NFKB1, RHOBTB3, KCNIP2, RPS6KA3, ZBTB7C, IL6ST, PBX3, NIPBL, IQSEC1, MID1, GFPT2, EYA2, LYVE1, LIMS1, SLTM, TANK, TBL1XR1
Column: mmc1.xlsx-ST_6-Unnamed_370
Caption: Multimedia component 1

Genes (22): PRKD1, LDB2, NRXN1, RERE, FABP4, MLXIPL, RBFOX1, LAMA4, TCF7L2, NSD1, SIK3, MAN2A1, ACTN1, RHOBTB3, ROCK2, TCF12, PCM1, LONP2, HAS1, FER, IRS2, SNX9
Column: mmc1.xlsx-ST_6-Unnamed_371
Caption: Multimedia component 1

Genes (22): SORT1, LPL, RTN4, HPGDS, RBFOX1, MNAT1, RNF111, SLC39A8, UBAC2, MAP2K1, UBR5, PDE4B, LEPR, NSF, NRXN3, CRIM1, RHOBTB3, KCNIP2, ROR2, FAM13A, LGR4, HIF1A
Column: mmc1.xlsx-ST_6-Unnamed_372
Caption: Multimedia component 1

Genes (22): RPS6KA3, HNRNPU, IL6ST, IL18R1, LIMS1, RNF111, UBE2K, ROR2, FERMT2, UVRAG, ROCK2, STAT3, SIL1, PRKCA, LAMA4, PDS5A, MAP3K2, MTDH, LUC7L2, NSMCE2, NOSTRIN, SOS1
Column: mmc1.xlsx-ST_6-Unnamed_373
Caption: Multimedia component 1

Genes (22): ROCK2, RNF115, KIT, MYCBP2, SORCS1, PDS5B, YAP1, LGR4, USP15, SLC16A7, UBE2D3, RPS6KA3, NUS1, MID1, SAT1, ITLN1, LDB2, LPL, SOX5, RTN4, FOXO1, MAP3K3
Column: mmc1.xlsx-ST_6-Unnamed_374
Caption: Multimedia component 1

Genes (22): GABRE, LEPR, MAGI2, STARD13, RTN4, SPON1, CHSY1, USP3, SLC39A8, SIK2, MAN1A2, SLC19A3, ANK3, SOD2, MNAT1, PABPC1, SMG6, NCOR1, MAP3K8, LIMA1, PELI1, PAG1
Column: mmc1.xlsx-ST_6-Unnamed_375
Caption: Multimedia component 1

Genes (20): NOSTRIN, CADM1, LNPEP, CRIM1, STAT3, ZNF536, NR3C1, USP9X, MAPK1, MARK3, ST6GAL1, TANK, PHACTR4, SLC24A3, MTMR3, MEST, GHR, PAFAH1B1, SLC1A3, SOD2
Column: mmc1.xlsx-ST_6-Unnamed_376
Caption: Multimedia component 1

Genes (21): GTF2I, TCF7L2, STAT3, SMYD3, MID1, NRIP1, BMP2K, PHC3, VPS13C, SMG6, FRMD4A, SLC7A6, MAPK14, SORT1, ECE1, LPL, WWOX, WWTR1, PAK2, MYCBP2, MGAT4C
Column: mmc1.xlsx-ST_6-Unnamed_377
Caption: Multimedia component 1

Genes (20): CUX1, PCOLCE2, UBE2D3, NCOR1, ACTN1, HERC4, SOS1, VSIG4, EXT1, MLXIPL, UBR2, SNX9, PARP14, MAPK8, FER, MAN1A2, PHIP, MTHFD1L, WWTR1, FRMD5
Column: mmc1.xlsx-ST_6-Unnamed_378
Caption: Multimedia component 1

Genes (20): PI4KA, PBRM1, WWC1, NR3C1, IL6ST, HPGDS, PLIN5, SORT1, MAPKAP1, UBR5, EGFR, NRXN1, WAC, NAMPT, SOX5, STK38L, MID1, IGF1, MNAT1, ADAMTSL1
Column: mmc1.xlsx-ST_6-Unnamed_379
Caption: Multimedia component 1

Genes (20): SOS1, XRCC5, PLXNA4, PARVA, WWOX, IL18R1, MTDH, LEPR, CALCRL, TCF7L2, HAS1, PRKCA, USP25, PIAS1, MAST2, IQSEC1, NFE2L2, PBX3, MLXIPL, TANK
Column: mmc1.xlsx-ST_6-Unnamed_380
Caption: Multimedia component 1

Genes (20): UBR3, PIK3R5, USP33, TBCK, MYCBP2, PNPLA2, MELK, HIF1A, TCF7L2, KIT, XRN1, PCM1, PLIN5, IRS2, MNAT1, ACER3, CDH11, NFKB1, ZBTB7C, RNF115
Column: mmc1.xlsx-ST_6-Unnamed_381
Caption: Multimedia component 1

Genes (20): CHSY1, PPARG, ACTN1, HNRNPC, ITSN1, MLLT10, ZEB2, MTDH, SMG6, NHS, TCF7L2, MAML3, BMP2K, UVRAG, PLXNA4, UGP2, UBR5, PKN2, PDE4B, PRKD1
Column: mmc1.xlsx-ST_6-Unnamed_382
Caption: Multimedia component 1

Genes (18): MVB12B, PDS5A, UBR2, PPP2R1B, RNF24, ST6GAL1, CRIM1, MCTP2, ZFAND6, YAP1, PNPLA2, KCNIP2, USP33, HNRNPU, NRIP1, FER, MYCBP2, POLQ
Column: mmc1.xlsx-ST_6-Unnamed_383
Caption: Multimedia component 1

Genes (19): PALMD, IL18R1, UBR5, PDS5B, WWTR1, MYO9B, MAGI2, XYLT1, ZFP36L1, ZNF117, UVRAG, POU2F1, ROR2, PPP2R5A, NCOR1, ECE1, PAG1, LGR4, PPARG
Column: mmc1.xlsx-ST_6-Unnamed_384
Caption: Multimedia component 1

Genes (17): KIT, IL6ST, RPS6KA3, PPP3R1, MARK3, ZNF148, EGFR, USP33, YAP1, EMCN, PELI1, LIMS1, PSMA1, NCAPG2, ANK3, NHS, PARVA
Column: mmc1.xlsx-ST_6-Unnamed_385
Caption: Multimedia component 1

Genes (18): NCOR2, PHACTR4, PPP6R2, YAP1, GRIP1, PTGER3, LNPEP, LDB2, NABP1, PTPRF, SAT1, ZNF207, ANK3, EXT1, NRIP1, MAML3, CADM1, PDE3B
Column: mmc1.xlsx-ST_6-Unnamed_386
Caption: Multimedia component 1

Genes (18): PUM1, PARVA, ANK3, NFATC3, HIF1A, HSPG2, NFE2L2, PHC3, SMYD3, PPP6R3, ASTN2, PFKFB3, LPL, PTPRS, NRXN1, BCAS3, LEPR, SGPP2
Column: mmc1.xlsx-ST_6-Unnamed_387
Caption: Multimedia component 1

Genes (18): MAOA, PHIP, NFIC, RERE, PREX1, PXDN, NOSTRIN, PLXNA4, HIP1, PRKCA, STX3, IL6ST, CADM1, PDE3B, NFKB1, CHL1, IL1R1, SIK3
Column: mmc1.xlsx-ST_6-Unnamed_388
Caption: Multimedia component 1

Genes (19): STXBP5, MAPK10, ZNF536, SLC39A8, RNF111, LDB2, CDH19, PRIM2, IL1RAPL2, FRMD4A, PI4KA, PRKD1, NIPBL, PFKFB3, PIK3C2A, PPP1R12A, KCTD8, PPARG, RAB2A
Column: mmc1.xlsx-ST_6-Unnamed_389
Caption: Multimedia component 1

Genes (19): ROCK2, CUX1, CDK15, MAGI2, SMG6, MDFIC, CHL1, NRXN1, FRMD5, PPP2R1B, NSD1, PRKDC, PIAS1, RCAN2, RASA1, LEPR, ROR2, PLXNA4, SOD2
Column: mmc1.xlsx-ST_6-Unnamed_390
Caption: Multimedia component 1

Genes (19): RERE, PPARG, PSEN1, RPS6KA3, EGFR, FER, PIK3C2A, RGS6, STAT3, RTN4, WWTR1, MARK3, PIK3R5, PRICKLE2, NRXN3, KIRREL3, IL1RAPL2, MID1, NSF
Column: mmc1.xlsx-ST_6-Unnamed_391
Caption: Multimedia component 1

Genes (18): GRIP1, WWTR1, PSMA1, UBE2D3, SOD2, NABP1, PRKAR2B, NSMCE2, SLC1A3, NKAIN3, KIRREL3, PKN2, RHOBTB3, SLIT3, PTBP2, PRKCA, MLXIPL, IL18R1
Column: mmc1.xlsx-ST_6-Unnamed_392
Caption: Multimedia component 1

Genes (17): KIT, NUS1, NRXN1, MNAT1, STAT3, NAMPT, PSMA1, PTBP3, ADAMTSL1, SNX9, NCAM2, SORCS1, ZFHX3, HIF1A, PTPRF, ROCK2, POLA1
Column: mmc1.xlsx-ST_6-Unnamed_393
Caption: Multimedia component 1

Genes (17): NRXN1, NRXN3, MTDH, SOS1, UBE2D3, HNRNPU, STARD13, PTK2B, ACACA, PTPRS, POLQ, PABPC1, CHSY1, MAML3, RTN4, PTGER3, NFE2L2
Column: mmc1.xlsx-ST_6-Unnamed_394
Caption: Multimedia component 1

Genes (17): NFKB1, SOX5, PAFAH1B1, CRIM1, MTMR3, IL1R1, PARP4, NRXN3, SHPRH, ACACB, PTPN2, POU2F1, PRKCA, PUM1, WWC1, ZNF536, PTPRF
Column: mmc1.xlsx-ST_6-Unnamed_395
Caption: Multimedia component 1

Genes (17): ACO1, SLC24A3, ECE1, WWOX, SNX9, NFKBIZ, PPP3R1, PTPRS, PAK2, ITLN1, PUM2, SLC35F1, PRKCA, BMP2K, NCOR1, SPON1, PXDN
Column: mmc1.xlsx-ST_6-Unnamed_396
Caption: Multimedia component 1

Paper: PMC10770621 (part 9 of 11)
